Gene lists read by software from the paper's tables and supplementary files (Rummagene). Names were converted to human gene symbols, whatever the organism studied; row order is not kept.

Genes (35): ESRRG EZR SERPINE2 SCFD1 URB2 HEG1 INTS2 HNRNPF CCNE1 RNF10 ACTR10 PKM CDC23 ZNF862 LIMS1 MYG1 SF3A1 FNTA USP7 IRF6 WNT2 LNX1 CLIC3 TOPBP1 PITPNA MED16 CNOT3 CLTCL1 IFT57 EXPH5 ATF4 SF3B1 KLHL5 VPS39 SPG21
Column: vaccines-08-00077.nxml--Name
Caption: interactions and confirmed previous reports for AKR2–AKR1 interactions [23] (Figure 1B and Figure S1, **Table 1**)  Proteins identified with A–D scores as candidates for interactions with AKR2AKR1 §ACTR10RNF10 §SF3A1THRAP5 §AKR2 §ESRRG §PITPNAATF4C12orf10CCNE1CDC23CLIC3CLTCL1CNOT3EXPH5EZRFNTAHEG1HNRPFIFT57INTS2IRF6 §KLHL5LIMS1LNX1PKMSCFD1SERPINE2SF3B1SPG21SPTBN1 var 1TOPBP1URB2USP7VPS39WNT2 §ZNF862GAREM1 *Mitochondrion *RBPMS *BRD7 *LSS *DRC3 *AF-6 *DAPK1 *EDH17B2 *

Paper: PMC7157757
